Paper: PMC8483338 (part 3 of 5)
Gene lists read by software from the paper's tables and supplementary files (Rummagene). Names were converted to human gene symbols, whatever the organism studied; row order is not kept.

Column: ppat.1009919.s010.xlsx-13-Shared_genes_with_ASEs_between_ATLL_Jurkat_iTax_Jurkat_iHBZ_but_not_in_HTLV-1_carriers_of_the_Japanese_cohort
Genes (46): ABI2, ACIN1, AGAP2, ALDH18A1, ANAPC16, APEH, APLP2, ARID2, ATF2, BRD8, CDC25B, CEP57, CPNE1, CPT1B, CSTPP1, DAP3, DLG1, DNM1L, DPP7, EIF4A2, EXOC7, EYA3, HIPK3, HNRNPDL, ITGAE, KCNAB2, METTL26, MRPS10, MSMO1, MYSM1, NASP, PFDN5, PIH1D1, POLG, RASGRP2, RTKN2, SAT1, SLC38A1, TASOR, TFDP2, TMEM106C, TTC3, USP20, VPS13C, WTAP, ZNF195

Column: ppat.1009919.s010.xlsx-14-ASEs_detected_in_HTLV-1_carriers_of_the_Afro-Caribbean_cohort
Genes (1861): AAK1, AAMP, ABCA5, ABCA7, ABCC1, ABCF3, ABCG1, ABHD14B, ABHD16A, ABHD17A, ABHD17B, ABHD18, ABHD2, ABI1, ABI2, ABL2, ABLIM1, ACACA, ACADM, ACADVL, ACOT8, ACOX1, ACP1, ACP2, ACSL4, ACSL6, ACTL6A, ACTN4, ACTR3, ACVR1B, ADAM8, ADAT1, ADD3, ADHFE1, ADNP2, ADPGK, AFF1, AFG2B, AGA, AGAP3, AGO2, AGO4, AGPAT4, AIRIM, AK5, AKAP11, AKAP13, AKAP7, AKNA, AKT2, AKTIP, ALAS1, ALG3, ALKBH1, ALKBH6, ALKBH8, ALMS1, ALS2CL, AMD1, AMIGO2, AMMECR1, AMPD2, ANAPC1, ANAPC10, ANAPC11, ANAPC5, ANK3, ANKHD1, ANKRD10, ANKRD12, ANKRD13A, ANKRD13C, ANKRD13D, ANKRD36, ANKRD44, ANO8, ANP32A, ANXA11, ANXA2, AP1G1, AP1S2, AP2B1, AP3M1, AP3S2, AP4B1, AP5Z1, APAF1, APBB1IP, APEH, APEX1, APH1B, APIP, APOL2, APPBP2, APPL1, APTX, ARAP2, ARF5, ARFGEF2, ARFIP2, ARGLU1, ARHGAP17, ARHGAP21, ARHGAP32, ARHGAP4, ARHGAP9, ARHGDIA, ARHGEF7, ARID1B, ARID4A, ARID4B, ARIH2, ARL1, ARL5B, ARL6IP4, ARMC10, ARMCX5, ARMH1, ARNT, ARPC1A, ARPP19, ARRB1, ARRDC4, ASAP1, ASCC3, ASL, ASRGL1, ASXL1, ATAD2, ATAD2B, ATG12, ATG16L1, ATG4A, ATG4B, ATG4D, ATG5, ATG7, ATG9A, ATOSA, ATP10A, ATP13A3, ATP1B3, ATP2C1, ATP5F1A, ATP5F1C, ATP5MC2, ATP5MC3, ATP5MF, ATP5PB, ATP5PD, ATP6V1B2, ATP8A1, ATP8B4, ATRIP, ATXN2, ATXN7, AUP1, AVL9, AZI2, AZIN1, B3GLCT, B4GALT1, BABAM2, BACH2, BAG1, BAG6, BANP, BAZ2A, BAZ2B, BBS2, BBX, BCAS3, BCL11B, BCL2L11, BDP1, BECN1, BIRC6, BLOC1S5, BLOC1S6, BLTP1, BLTP2, BLTP3B, BMAL1, BMP2K, BMS1, BNIP2, BOD1L1, BRAT1, BRCC3, BRD1, BRD4, BRD8, BRPF3, BTAF1, BTN2A1, BTN3A2, BTN3A3, BUB3, BUD23, C19orf47, C1orf162, C1orf174, C1orf50, C2CD2L, C6orf89, C8orf33, C8orf76, CAAP1, CABIN1, CACTIN, CACYBP, CALU, CAMK2D, CAMK4, CAMKK1, CAMLG, CAP1, CAPN10, CAPN15, CAPN7, CAPRIN1, CARD19, CARD8, CARF, CARMIL2, CARS1, CASP8, CASP9, CAST, CATSPERB, CBX3, CCDC14, CCDC159, CCDC7, CCDC88A, CCDC90B, CCM2, CCNDBP1, CCNH, CCNL2, CCP110, CCS, CCT2, CCT4, CCT7, CCZ1B, CD151, CD164, CD200R1, CD226, CD247, CD37, CD44, CD46, CD47, CD53, CD55, CD6, CD86, CD96, CDC123, CDC16, CDC27, CDC42SE1, CDH23, CDIPT, CDK10, CDK13, CDK16, CDK19, CDK5RAP2, CDK5RAP3, CDKN2AIP, CELF1, CELF2, CENPL, CENPN, CENPT, CENPU, CEP120, CEP152, CEP164, CEP57, CEP85L, CERS2, CERS4, CERS5, CES2, CFAP44, CFDP1, CHD4, CHD6, CHD8, CHD9, CHID1, CHKB, CHORDC1, CHUK, CHURC1, CIC, CIITA, CIRBP, CKAP2, CKLF, CLASP2, CLCC1, CLEC7A, CLIP1, CLK1, CLK3, CLK4, CLN3, CLPTM1L, CMC2, CMSS1, CNIH1, CNOT1, CNOT11, CNOT2, CNOT8, CNOT9, CNPY4, CNTRL, CNTROB, COA1, COG5, COMMD4, COMMD6, COP1, COPS5, COPS8, COQ8A, COQ8B, CORO1C, COX10, COX14, CPEB2, CPNE1, CPSF4, CPT1A, CRACR2A, CRBN, CREBBP, CRELD1, CRYZL1, CSAD, CSDE1, CSE1L, CSNK1D, CSNK1G1, CTDP1, CTDSP2, CTNNAL1, CTNS, CTPS1, CTSL, CUL2, CUL9, CUTC, CWF19L1, CYB561D2, CYFIP2, CYP2R1, CYRIB, CYTH1, DAGLB, DAP3, DAPK1, DARS1, DAZAP1, DBF4, DCAF11, DCAF13, DCAF16, DCAF17, DCAF6, DCAF7, DCAF8, DCLRE1C, DCP2, DCTN4, DCUN1D4, DDB1, DDX11, DDX18, DDX24, DDX27, DDX39A, DDX39B, DDX42, DDX46, DDX47, DDX49, DDX50, DDX55, DDX56, DDX60L, DEF8, DENND10, DENND1B, DENND3, DENND4B, DERL2, DFFA, DGKA, DGLUCY, DGUOK, DHPS, DHRS1, DHRSX, DHTKD1, DHX30, DHX37, DHX38, DHX40, DHX8, DICER1, DIS3L, DLG1, DMAC2, DMTF1, DMXL1, DNAAF9, DNAH1, DNAJA1, DNAJA3, DNAJC1, DNAJC19, DNAJC2, DNAJC3, DNAJC4, DNHD1, DNM1L, DNMT1, DNPEP, DOCK10, DOCK2, DOCK5, DOCK8, DPEP2, DPF2, DPH5, DPH7, DPY30, DPYD, DRAM2, DRG1, DRG2, DSN1, DSTYK, DTNB, DTX2, DUS3L, DYRK2, E2F3, E2F4, EAF2, ECSIT, EED, EFCAB13, EFCAB14, EHMT2, EIF1, EIF2AK4, EIF2B2, EIF2B5, EIF3A, EIF3G, EIF4A2, EIF4E2, EIF4G1, EIF4G2, EIF4G3, EIF4H, EIF5B, EIF6, ELK3, ELMO2, ELOB, ELOC, ELP1, ELP4, EMC1, EMC10, EML3, ENGASE, ENOSF1, EOGT, EPB41, EPB41L3, EPB41L5, EPG5, EPHB6, EPRS1, EPSTI1, ERBIN, ERC1, ERCC6L2, ERLEC1, ERLIN2, ERN1, ESYT1, ESYT2, ETF1, ETFA, ETV6, EVL, EWSR1, EXOC2, EXOC3, EXOC7, EXOSC10, EXOSC8, EXOSC9, EZH2, F5, FAABTP, FAHD2A, FAM107B, FAM133B, FAM135A, FAM13B, FAM149B1, FAM168B, FAM169A, FAM204A, FAM50A, FAM53B, FANCM, FARS2, FASTK, FASTKD4, FBLN7, FBXL12, FBXL3, FBXO25, FBXO3, FBXO32, FBXO33, FBXO38, FBXO44, FBXO7, FBXW4, FBXW7, FCHSD1, FCSK, FERRY3, FES, FGFR1, FGR, FHIP2B, FIP1L1, FLNB, FLOT1, FLVCR1, FLYWCH1, FMNL1, FN3KRP, FNBP4, FOXJ3, FOXP1, FRS2, FRYL, FUBP1, FUT8, FXR1, FXYD7, FYCO1, FYN, FYRD1, FZR1, G3BP1, GAB2, GABPB2, GAK, GALNT11, GALT, GANAB, GATAD2A, GATB, GBP3, GCC2, GCLM, GEMIN5, GGA3, GIGYF2, GINM1, GIT2, GLIPR2, GLMN, GLOD4, GLS, GLT1D1, GLT8D1, GLYCTK, GMFG, GNAS, GNE, GNPDA1, GOLGA1, GOLGA3, GOLGA7, GOLGA8A, GOLT1B, GPATCH4, GPBP1L1, GPR132, GPR18, GPS2, GPX4, GRAMD1A, GRAP2, GRIPAP1, GRK5, GRK6, GSAP, GSKIP, GSPT1, GSTK1, GSTZ1, GTF2E2, GTF2I, GTF3A, GTF3C3, GTPBP10, GUK1, H3-3A, HABP4, HACL1, HACL2, HADHB, HAPLN3, HARS1, HAX1, HCCS, HCFC1, HCLS1, HDAC10, HDAC7, HDAC8, HDAC9, HDDC3, HECTD3, HECTD4, HEG1, HERC1, HERC3, HIPK3, HIRIP3, HMBOX1, HMGB1, HMGN1, HMGXB3, HNRNPC, HNRNPH1, HNRNPH3, HNRNPM, HNRNPR, HPS1, HPS3, HPS4, HPS5, HSD17B4, HSF1, HSH2D, HSPBAP1, HYCC2, IBTK, ICAM2, IDE, IDH3B, IDI1, IFI16, IFNAR1, IFNGR1, IFRD1, IFRD2, IFT43, IFT88, IKBKB, IKZF1, IKZF3, IL12RB1, IL15RA, IL1B, IL27RA, IL32, IL3RA, IL4R, IL7R, ILF2, ILF3, ILK, ILKAP, IMMP1L, IMPDH1, ING4, INIP, INO80E, INPP4B, INPP5B, INPP5K, INPPL1, INTS10, INTS11, INTS14, INTS6, INTS6L, IPO8, IRAG2, IRAK1, IRAK4, IRF7, ISM1, ITGA5, ITGAL, ITGB1, ITGB1BP1, ITGB7, ITK, ITPA, ITPK1, ITPR1, ITSN2, IVD, JADE2, JMJD1C, JMJD7-PLA2G4B, KANSL3, KARS1, KATNAL1, KATNIP, KCTD10, KCTD20, KCTD9, KDM3A, KDM3B, KDM4A, KDM4B, KDM5A, KDM6A, KDM7A, KDM8, KHSRP, KIAA0040, KIF16B, KIF1B, KIF21B, KIF22, KIF5B, KLC1, KLHDC4, KLHL2, KLHL8, KMT2A, KMT2B, KPNA4, KRI1, LAIR1, LAMTOR3, LAMTOR5, LAPTM5, LARP1B, LARP4, LATS2, LBR, LCK, LDLRAD4, LEF1, LETMD1, LGALS8, LIG1, LILRA2, LIMS1, LIN54, LLGL1, LMBR1, LMBR1L, LNPEP, LNX2, LONP2, LPIN1, LRBA, LRCH4, LRP8, LRR1, LRRC25, LRRC8C, LRRFIP2, LSM14A, LSR, LST1, LTAP1, LTBP4, LTN1, LUC7L3, LY96, LYN, LYPLA1, LYRM1, M6PR, MACROH2A1, MAD1L1, MAEA, MAGED2, MAN1C1, MAN2A2, MAN2C1, MAP2K4, MAP3K1, MAP3K12, MAP3K2, MAP4, MAP4K2, MAP4K5, MAP9, MAPK1, MAPK3, MAPK8, MAPKAPK2, MAPKAPK5, MAPKBP1, MARCHF6, MARK3, MAST3, MASTL, MAT2B, MATR3, MBD1, MBD6, MBIP, MBNL1, MBTPS1, MCAM, MCCC1, MCM3AP, MCM9, MCOLN1, MCRS1, MCTP2, MCTS1, MCUB, MCUR1, MDM2, MDN1, MEAF6, MED1, MED13L, MED15, MED17, MED24, MED25, MED29, MED6, MEF2A, MEGF6, METTL17, METTL25B, METTL3, METTL8, MFF, MFSD11, MGA, MGAT1, MGST3, MIA2, MIB2, MIDEAS, MIF4GD, MIIP, MINDY3, MINK1, MIOS, MITD1, MKRN1, MLH3, MLST8, MLXIP, MOB1B, MOB3A, MOV10, MPC1, MPC2, MPDU1, MPHOSPH8, MPHOSPH9, MPP1, MPPE1, MPZL1, MR1, MRI1, MRNIP, MRPL2, MRPL21, MRPL47, MRPL49, MRPS2, MRPS22, MRPS28, MRPS6, MRRF, MRTFA, MSTO1, MTAP, MTF2, MTFMT, MTFR1L, MTMR1, MTMR12, MTMR14, MTO1, MTOR, MTRR, MUS81, MUTYH, MVD, MX1, MYBBP1A, MYD88, MYL6, MYO15B, MYO18A, MYO1G, MYO5A, MYO9A, MYO9B, MYSM1, MZT2A, N4BP2L2, NAA15, NAA16, NAA25, NAAA, NABP2, NADSYN1, NAE1, NAGA, NAGLU, NAMPT, NAPRT, NAXD, NCOA1, NCOA2, NCOA3, NCOR2, NCR3, NCSTN, NDE1, NDEL1, NDFIP1, NDUFA10, NDUFAF7, NDUFB4, NDUFS5, NDUFV1, NEDD1, NEIL1, NEK1, NEK7, NEK9, NEMF, NEO1, NET1, NFATC1, NFATC3, NFKBID, NFKBIZ, NFRKB, NGDN, NGLY1, NHERF1, NIBAN1, NIN, NIPA2, NIPBL, NIT2, NKAPD1, NKTR, NLRC5, NME6, NNT, NOD2, NOL8, NOM1, NPEPL1, NPHP3, NPIPB4, NPM1, NPRL2, NR1H2, NRBP2, NRF1, NSD3, NSMCE4A, NSMF, NSUN3, NT5C, NT5C2, NT5C3A, NT5C3B, NUBP2, NUBPL, NUCB1, NUCB2, NUCKS1, NUDT16L1, NUDT2, NUDT4, NUDT5, NUMA1, NUP107, NUP188, NUP214, NUP43, NUP50, NUP54, NUP58, NUP62, NUP85, NVL, NXF1, OBSCN, OCEL1, OCIAD2, ODC1, ODF2L, OFD1, OGT, OPA1, OPTN, ORC4, ORMDL1, OS9, OSBPL7, OSBPL8, OTUB1, OTULINL, OXA1L, P2RX4, P2RX7, P4HA1, PABPC1, PACS1, PAFAH1B1, PAM, PANK2, PANK4, PAPOLG, PARL, PARP8, PARVG, PATJ, PAXBP1, PBRM1, PBXIP1, PCBP4, PCIF1, PCM1, PCMTD2, PCNT, PCNX1, PCYT1A, PDCD10, PDCD11, PDCD4, PDCD6IP, PDE1B, PDE3B, PDE8A, PDIA5, PDIA6, PDK1, PDPR, PDZD8, PEDS1, PELI1, PELP1, PEMT, PER1, PEX10, PFDN5, PFKP, PFN2, PGGHG, PHB1, PHC3, PHF10, PHF12, PHF21A, PHIP, PHKG2, PHTF2, PHYKPL, PI4K2A, PI4KB, PIAS1, PIBF1, PICALM, PICK1, PIDD1, PIGG, PIGO, PIGT, PIK3C2A, PIK3CD, PIK3CG, PIKFYVE, PILRB, PIN4, PIP4K2A, PIP4K2B, PIP4P1, PIP4P2, PIP5K1A, PISD, PKD1, PKN2, PLA2G6, PLAC8, PLCD1, PLCG1, PLD3, PLEKHA1, PLEKHA2, PLEKHG2, PLEKHG3, PLK3, PLPP5, PLSCR1, PLXDC1, PLXDC2, PMM1, PMM2, PMS2, PNKP, PNPLA2, PNPLA6, PNPLA8, POC1B, POFUT2, POGLUT1, POLDIP3, POLK, POLL, POLM, POLR1A, POLR1H, POLR2G, POLR2J3, POLR3E, POLR3H, POMT1, POP5, PORCN, POU2F1, POU2F2, PPA2, PPFIBP2, PPHLN1, PPIA, PPIL2, PPIL3, PPM1A, PPM1G, PPM1K, PPM1M, PPOX, PPP1R12A, PPP1R16B, PPP1R7, PPP1R8, PPP2R5A, PPP2R5C, PPP2R5D, PPP3CA, PPP4R1, PPP4R2, PPP4R3A, PPP4R3B, PPP5C, PPP6C, PPP6R2, PPP6R3, PPRC1, PPWD1, PRC1, PRDM2, PRDM4, PRKACA, PRKACB, PRKDC, PRKRA, PRMT1, PRMT2, PROSER1, PRPF3, PRPF39, PRPF40A, PRPF8, PRPSAP2, PRR13, PRRC2B, PRUNE1, PSEN1, PSMA4, PSMA6, PSMB3, PSMB4, PSMB9, PSMC5, PSMD13, PSMD2, PSMD5, PSME2, PSME3IP1, PSMG1, PSTPIP1, PTDSS1, PTER, PTGS1, PTK2, PTPN11, PTPN2, PTPN22, PTPN23, PTPN6, PTPRA, PTPRC, PTPRJ, PTTG1, PTTG1IP, PUM1, PWP2, PXN, PXYLP1, PYM1, QKI, R3HDM2, RAB24, RAB2B, RAB3GAP2, RAB5IF, RAB6A, RAB8B, RABEP2, RABGAP1L, RABGEF1, RABGGTA, RABL2A, RAC2, RACK1, RAD17, RALGDS, RALGPS1, RALGPS2, RANBP2, RANBP3, RANGRF, RAP1B, RAPGEF2, RAPGEF6, RASA1, RASA3, RASSF2, RASSF5, RBL1, RBL2, RBM23, RBM25, RBM26, RBM3, RBM33, RBM39, RBM42, RBM5, RBM7, RBMX, RBMXL1, RC3H1, RCC2, RECK, RELL2, RELT, REPIN1, REPS1, RER1, REST, RETSAT, REV1, REX1BD, RFC1, RFC2, RFFL, RFWD3, RFX3, RFXANK, RGL4, RHBDD2, RHBDF2, RHEBL1, RHNO1, RIC1, RICTOR, RIGI, RIN3, RINT1, RIOK1, RIOX2, RIPK3, RIPOR1, RIPOR2, RMDN1, RMP64, RNF10, RNF123, RNF13, RNF14, RNF144A, RNF146, RNF167, RNF181, RNF185, RNF19A, RNF216, RNF24, RNF40, RNF44, RNFT1, RNH1, RPAIN, RPAP1, RPL10A, RPL12, RPL18A, RPL21, RPL22L1, RPL23, RPN2, RPP14, RPP30, RPS10, RPS24, RPS27A, RPS6KA3, RPS6KA4, RPS6KB2, RPS6KC1, RPS9, RPUSD1, RPUSD4, RRP12, RSRC2, RTN4, RUFY3, RXRB, SACM1L, SAFB, SAMHD1, SANBR, SAP30BP, SAP30L, SART1, SATB1, SAXO6, SCAF11, SCAP, SCAPER, SCFD1, SCLT1, SCML4, SCP2, SCYL1, SDAD1, SEC11A, SEC14L2, SEC22C, SEC31B, SEC63, SECISBP2, SELENOF, SEMA4D, SENP1, SENP2, SENP5, SENP7, SEPSECS, SEPTIN1, SEPTIN6, SEPTIN9, SERGEF, SERINC3, SETD3, SETDB2, SF3B3, SFI1, SFSWAP, SFT2D2, SGPL1, SH3BP1, SH3TC1, SHC1, SHISA5, SHKBP1, SHOC2, SIDT1, SIGIRR, SIGLEC10, SIK3, SIN3A, SIPA1, SIPA1L1, SIRAL2, SIRPA, SIRPG, SLAIN2, SLC23A2, SLC25A13, SLC25A17, SLC25A26, SLC25A39, SLC25A45, SLC2A3, SLC35B2, SLC38A9, SLC44A2, SLC4A2, SLC6A6, SLC7A6OS, SLC8B1, SLC9A8, SLC9B2, SLFN11, SLMAP, SMAD2, SMARCA2, SMARCAD1, SMARCC1, SMARCC2, SMARCD1, SMC1A, SMCHD1, SMG9, SMIM19, SMS, SMU1, SNAP23, SNAP29, SNAP47, SNAPC5, SNED1, SNF8, SNRNP70, SNRPA1, SNRPB, SNRPE, SNU13, SNX13, SNX17, SNX19, SNX6, SOCS4, SOS2, SP100, SP110, SP140, SP140L, SPCS1, SPG11, SPG7, SPIN1, SPINDOC, SPOPL, SPPL3, SPSB3, SRA1, SRBD1, SREBF1, SRPK2, SRPRA, SRRD, SRRM1, SRSF1, SRSF11, SRSF7, SSBP1, SSBP3, SSH1, SSH2, SSR2, STARD3, STARD4, STAT5A, STAU1, STIM1, STK10, STK16, STK26, STK38L, STK4, STK40, STRAP, STRN4, STT3B, STX16, STX2, STXBP2, STYX, STYXL1, SUB1, SUGP2, SUMF2, SUN2, SUPT20H, SYMPK, SYNE1, SYNE2, SYNJ1, SYTL3, SZT2, TACC1, TAF1C, TAF1D, TAMALIN, TANC2, TANGO2, TAP1, TASOR, TASOR2, TATDN1, TBC1D15, TBC1D20, TBC1D22B, TBC1D25, TBC1D2B, TBC1D32, TBC1D5, TBC1D8, TBCD, TBL1XR1, TBL2, TBXAS1, TC2N, TCEA2, TCEAL3, TCERG1, TCF3, TCF7L2, TCOF1, TCP11L2, TDP1, TDP2, TDRD7, TEP1, TEPSIN, TESK2, TET2, TEX264, TFDP1, TFDP2, TFE3, TFG, TGFBR2, TGFBR3, THEMIS, THOC1, THRAP3, THUMPD2, THYN1, TIGAR, TINF2, TJAP1, TLK2, TM2D2, TM7SF3, TM9SF2, TMA7, TMC6, TMEM116, TMEM120A, TMEM131L, TMEM134, TMEM141, TMEM14B, TMEM14C, TMEM161A, TMEM161B, TMEM164, TMEM175, TMEM185A, TMEM214, TMEM260, TMEM33, TMEM63A, TMEM70, TMEM87B, TMEM91, TMEM94, TMSB15B, TMX2, TNFAIP8, TNFRSF1B, TNFRSF25, TNFRSF4, TNFSF10, TNFSF12, TNIP1, TNIP2, TNKS2, TNPO1, TNRC18, TNRC6A, TNRC6C, TOM1, TOM1L2, TOP2B, TOP3A, TOP3B, TOPBP1, TPCN2, TPD52L2, TPM2, TPP2, TPRKB, TPT1, TRA2A, TRAF3, TRAF3IP3, TRAF4, TRAF5, TRAFD1, TRAP1, TRAPPC10, TRAPPC14, TRAPPC2, TRAPPC2L, TRAPPC8, TRAPPC9, TRDMT1, TRERF1, TRIM22, TRIM28, TRIM33, TRIM41, TRIM59, TRIO, TRIP12, TRMT1, TRMT11, TRMT2B, TRMU, TRPC4AP, TRPM7, TSC1, TSEN15, TSEN54, TSLIG1, TSPOAP1, TTC13, TTC14, TTC17, TTC19, TTC21A, TTC21B, TTC3, TTC39C, TTC5, TTC7A, TTL, TTLL3, TTLL5, TUBA4A, TUBD1, TUBGCP6, TXNDC11, U2AF1, U2AF1L4, UBA2, UBA3, UBA7, UBAP2, UBAP2L, UBE2D2, UBE2F, UBE2G1, UBE2J2, UBE2O, UBE2Q1, UBE2Q2, UBE2Z, UBE3A, UBE3B, UBE3C, UBE4B, UBFD1, UBL5, UBQLN1, UBR2, UBR3, UBR4, UBR5, UBTF, UBXN1, UBXN11, UBXN2A, UBXN2B, UCKL1, UEVLD, UFM1, UGP2, UIMC1, ULK2, ULK3, ULK4, UNC119, UNC93B1, UPF2, UPP1, URM1, UROD, USF1, USP1, USP10, USP16, USP32, USP33, USP37, USP47, USP5, USP7, USP8, USP9X, UTP18, UTP25, VDAC1, VDAC3, VILL, VIM, VIRMA, VKORC1, VPS13C, VPS13D, VPS26C, VPS29, VPS35L, VPS50, VRK1, VRK3, WARS1, WASHC3, WDR1, WDR11, WDR20, WDR26, WDR41, WDR44, WDR59, WDR70, WDR73, WDR74, WDR91, WIPF1, WIPI1, WNK1, WRN, WSB1, WWP1, WWP2, XAB2, XAF1, XBP1, XPNPEP1, XPO1, XPO7, XPR1, XRCC5, XRN1, XRN2, YARS1, YBX3, YES1, YIPF1, YIPF3, YKT6, YME1L1, YPEL5, YTHDC2, YY1AP1, ZBTB1, ZBTB20, ZBTB21, ZBTB35, ZBTB44, ZC3H11A, ZC3H12D, ZC3H14, ZC3H18, ZC3HAV1, ZCCHC10, ZCCHC17, ZCCHC8, ZCCHC9, ZCRB1, ZDHHC20, ZDHHC4, ZDHHC5, ZEB1, ZEB2, ZFX, ZFYVE19, ZKSCAN5, ZKSCAN8, ZMYM4, ZMYND8, ZNF101, ZNF133, ZNF134, ZNF160, ZNF195, ZNF202, ZNF226, ZNF23, ZNF236, ZNF250, ZNF266, ZNF268, ZNF276, ZNF28, ZNF318, ZNF326, ZNF34, ZNF346, ZNF362, ZNF384, ZNF410, ZNF44, ZNF461, ZNF506, ZNF512, ZNF532, ZNF548, ZNF562, ZNF570, ZNF586, ZNF587B, ZNF593, ZNF598, ZNF627, ZNF664, ZNF7, ZNF714, ZNF76, ZNF778, ZNF789, ZNF821, ZNG1A, ZNRF2, ZPR1, ZSCAN25, ZSCAN32, ZSWIM6, ZSWIM8
